Paper: PMC12425913
Source: Rummagene, which extracts columns of genes from supplementary tables. Genes are given as human symbols even where the study used another organism, and not in the table's order.

Column: fimmu-16-1633061.nxml-Table_1-Gene_name
Genes (9): TNFSF11, GAPDH, TNFRSF11B, HK2, TIMP1, MMP3, SLC2A1, PKM, TLR4

Column: fimmu-16-1633061.nxml-Table_2-Gene_name
Genes (6): IL15, GAPDH, IL6, IL22, TIMP1, IL10
